Paper: PMC7784329
Gene lists read by software from the paper's tables and supplementary files (Rummagene). Names were converted to human gene symbols, whatever the organism studied; row order is not kept.

Column: 12966_2020_1065_MOESM1_ESM.docx-2-S36
Caption: A comprehensive and systematic search of published literature was undertaken in January 20**1**  Additional file 1:. Search Strategy
Genes (19): FAU, RPS20, RPS5, RPS26, RPS24, RPS28, RPS13, RPS19, RPS27, RPS15, RPS29, RPS25, RPS16, HTR1E, RPS23, RPS17, RPS18, RPS21, PSMD1
